Source: Rummagene, which extracts columns of genes from supplementary tables. Genes are given as human symbols even where the study used another organism, and not in the table's order.

Genes (11): ABHD12, CHM, CRB1, DRAM2, EYS, PDE6B, PROM1, PRPF31, RS1, TULP1, USH2A
Column: 41525_2024_Article_391.nxml-Table_1-Gene

Paper: PMC10799956
